Gene lists read by software from the paper's tables and supplementary files (Rummagene). Names were converted to human gene symbols, whatever the organism studied; row order is not kept.

Genes (63): EIF4A1 SOCS5 RPN2 CEP120 ACBD3 EIF1AY CDCA8 FOXM1 PCDHB15 CLHC1 TAB3 MRPL43 SYNM PTPN22 FBL FAM81B EIF1AX RAB21 ATRX KIF15 KPNA2 PIBF1 PPIA CNOT1 PATL1 HSF1 EIF4G1 SENP2 PAN2 PDCD6IP VIM MICAL2 PIK3CB SPAG1 TCP11 DIAPH2 SPTBN1 DAG1 ZNF700 DDIAS PMM1 ARID1A LMNB1 GOLGA6L2 HNRNPU PPFIA2 PITPNM1 TRIP11 CBLL1 GLG1 USP1 ZNF12 CLCN2 ITGB3BP FGFR1OP2 ZBTB1 PSMB1 NOL11 SYCP2 CDH24 RFC2 ZCCHC7 DPH2
Column: 41467_2018_4431_MOESM4_ESM.xlsx-PIH1D2-Hit_list_for_the_partners_identified_in_2H_screens
Caption: To characterize the function of R**2**  Supplementary Data 2

Genes (27): RPRD1A KPNA2 ING3 ALKBH5 SPG11 GFPT1 GIT1 DST DNAH14 CTAGE4 NUP188 MAST2 ACRBP IFT88 SAMD4B ITGB3BP ZSWIM8 CEP152 HERC2 ATP7B PSMD1 POGZ MAGEB2 CHGA GALNT1 FKBP6 CNKSR3
Column: 41467_2018_4431_MOESM4_ESM.xlsx-CCDC103-Gene_Name
Caption: To characterize the function of R**2**  Supplementary Data 2

Genes (7): DNAAF6 PIH1D2 PIH1D1 SPAG1 RUVBL2 RPAP3 RUVBL1
Column: 41467_2018_4431_MOESM6_ESM.xlsx-367_accessions-Ortholog; 41467_2018_4431_MOESM6_ESM.xlsx-R2TP_in_biological_models-Unnamed_1
Caption: accession numbers used for Fig. 1c and Supplementary 3C are listed in Supplementary Data **4**  Supplementary Data 4

Paper: PMC5974087
